Paper: PMC12888025
Gene lists read by software from the paper's tables and supplementary files (Rummagene). Names were converted to human gene symbols, whatever the organism studied; row order is not kept.

Column: v1.xml-TABLE_II-Locus
Genes (10): CCNC FAM184A GABRR2 IBTK LCA5 MANEA NT5DC1 NT5E QRSL1 TRDN
